Paper: PMC3657615
Source: Rummagene, which extracts columns of genes from supplementary tables. Genes are given as human symbols even where the study used another organism, and not in the table's order.

Column: NIHMS354702-supplement-2.xls-JNJ007-01-p-00001_Data_Report_c-Unnamed_1
Caption: related kinase domains of MSK1/2 have a Met gatekeeper, explaining their insensitivity to CN-NHiPr (**Supplementary Table 1**)
Genes (344): EPHA1, BLK, KDR, BMPR2, MTOR, RET, HUNK, STK33, GRK7, NTRK1, TEC, FLT3, CSNK1A1L, IKBKE, FGFR3, PLK2, MELK, PIK3CA, MAP2K4, MKNK2, SRPK2, MAP3K2, TAOK3, MAPK8, LIMK1, HIPK1, EPHB1, NEK4, GSK3A, DAPK3, MATK, FES, MYO3B, ACVR1B, PTK2, STK35, NEK1, ERBB3, SYK, MAP3K19, NEK6, DSTYK, DYRK1B, MAP2K3, PKN2, ULK1, STK32B, CDKL5, DDR2, MAP2K7, CDK11B, EIF2AK1, MAP3K3, AAK1, PIK3CB, COQ8B, CAMK1, MARK4, LTK, STK38L, ALK, MAP3K5, ANKK1, ERBB2, MAP3K13, CAMK1D, ROCK2, PRKX, TEK, CDC42BPG, TNNI3K, STK17A, EPHB3, CILK1, CDK16, HIPK4, RIPK4, NIM1K, CIT, TGFBR1, TLK1, MAPKAPK5, NUAK2, PIP4K2B, SIK2, AKT2, TNK1, CAMK1G, FGFR2, CDK15, SNRK, WEE1, PIK3CD, LRRK2, PAK4, PRKG2, MERTK, NLK, LATS1, HIPK3, PRKD2, PDGFRB, MINK1, SRPK1, CHUK, CLK1, CDK13, BMP2K, TYRO3, IKBKB, AKT3, EPHA5, CSF1R, PIM3, FGR, CLK4, CSNK2A2, TLK2, TRPM6, MYO3A, ABL2, GRK4, CDK9, PHKG1, NUAK1, CAMKK1, MARK1, CDK17, DAPK1, PRKD3, LATS2, STK26, FGFR4, NEK5, PRKCH, SRC, ULK3, CLK3, CASK, CDK18, STK25, BMPR1A, NEK2, STK32C, CAMK2G, PLK3, PAK6, CDC42BPB, EPHA8, CDK8, MAPK9, NEK11, ERN1, SRMS, DCLK1, ERBB4, MAP2K6, NEK9, EPHA7, CDKL2, FGFR1, CHEK2, DCLK2, CDK3, STK39, TAOK1, PDPK1, FER, CSNK1G3, RIOK3, BMX, ACVR1, PAK1, PRKCE, MAPK7, DDR1, WEE2, DCLK3, GSK3B, MAP3K4, MAPK15, MAPKAPK2, PRKCQ, NEK7, STK10, ULK2, MKNK1, TAOK2, AKT1, TIE1, GAK, MAP3K11, EPHA2, STK17B, MAP3K20, MAP2K5, PIK3CG, PAK2, GRK1, MAP4K3, LYN, OSR1, PLK4, PIP5K1C, CAMKK2, EPHA6, CSNK1D, CSNK1G2, CAMK2B, PKMYT1, MAPK3, PRKD1, PRKCD, ACVR2B, MAPK10, IRAK4, HIPK2, FRK, ITK, RIPK2, PDGFRA, INSR, INSRR, CAMK2D, CSNK1A1, PIM1, EIF2AK2, MAP4K4, CSK, CSNK1E, MAP3K6, CAMK4, RIOK1, NEK3, SRPK3, CHEK1, MUSK, SBK1, MAK, EPHA3, PRKCI, EPHB6, IGF1R, MYLK, PHKG2, IRAK1, EPHA4, COQ8A, SLK, PTK6, TNIK, LCK, PAK3, MAP3K10, MAST1, MAP2K1, DYRK1A, TGFBR2, CDKL3, VRK2, CSNK2A1, PRKG1, BMPR1B, ZAP70, NTRK2, HCK, TBK1, EGFR, MAPK1, FLT4, CDK14, PLK1, MARK2, MAP3K15, FYN, MARK3, IRAK3, LIMK2, EPHB4, CDK2, CDK7, RIPK1, BRSK1, STK24, MET, DMPK, PAK5, MAP4K2, RPS6KB1, SIK3, RAF1, TSSK1B, PKN1, BTK, MYLK2, PIK3C2B, KIT, RIOK2, PIP4K2C, STK11, SGK3, AURKA, ACVRL1, CLK2, CSNK1G1, MST1, STK16, TXK, STK36, CDK11A, MAP4K1, PIK3C2G, MYLK4, AXL, CDC42BPA, TTK, BRSK2, BRAF, AURKB, CDK5, MAP2K2, MAP3K1, PIM2, CDKL1, TESK1, DYRK2, ROCK1, DAPK2, NTRK3, MST1R, STK3, MAP3K9, MAP4K5, AURKC, PIP5K1A, FLT1, STK32A, TNK2, PTK2B, PI4KB, CAMK2A, ROS1, ACVR2A, EPHB2

Column: NIHMS354702-supplement-2.xls-JNJ007-01-p-00001_Data_Report_c-Unnamed_2
Caption: related kinase domains of MSK1/2 have a Met gatekeeper, explaining their insensitivity to CN-NHiPr (**Supplementary Table 1**)
Genes (372): RPS6KA3, CDK5, BRSK1, JAK2, NUAK1, PIK3CA, HUNK, PRKX, KIT, BMP2K, IGF1R, CLK2, MYLK3, MARK2, FRK, MELK, NEK5, CAMK4, ULK3, PRKCE, PKN2, RIPK1, FER, TLK1, SNRK, PTK6, DAPK1, SIK2, GAK, BLK, ROS1, STK10, LIMK1, NEK3, AKT1, BMPR2, GRK4, ERBB3, CHEK2, MAP2K4, CAMK2A, RPS6KA4, SRPK3, PAK1, MAP4K2, LYN, CDK17, RIOK1, CDKL5, STK32C, HIPK4, CIT, MAST1, GSK3A, MTOR, KDR, PAK6, PRKAA1, EPHB6, PAK3, TEC, DYRK2, TLK2, STK32A, COQ8A, STK17A, FYN, CHEK1, PRKCI, PIK3CB, PDGFRA, MAPK6, BTK, SRPK2, RPS6KA2, MET, TRPM6, PLK3, FLT4, AXL, MAP4K4, CDK14, FGFR3, RPS6KA5, BMPR1B, MAP3K13, TSSK1B, MKNK1, RPS6KA1, EPHA5, STK25, MAPK3, STK3, RIPK2, CSNK1G1, EPHA4, PRKCQ, MAP2K1, PIP5K1A, EGFR, CAMK2B, RAF1, CASK, SBK1, PAK4, MAPK9, GSK3B, NEK9, IRAK1, FGFR1, STK38L, NEK7, ROCK1, CDK3, CDKL2, EPHA2, PHKG1, BRSK2, EPHA6, MAPK14, MAP3K9, PLK1, PDGFRB, MAPK11, MAP4K5, STK38, MAP2K7, STK35, MST1R, STK33, PIK3CG, PRP4K, FLT1, CAMK1, EPHB4, CAMK1D, CDK15, MYLK2, INSR, ZAP70, BRAF, FGFR4, PIP5K1C, AURKB, HIPK2, ERN1, PIM1, STK39, TEK, CSNK2A2, CAMK1G, PIM3, ABL1, TAOK1, CAMKK2, RIPK4, SIK1, CDC42BPB, CDK8, SYK, MAPK1, ULK2, CSNK1A1L, HIPK3, MAPK12, LATS2, ULK1, PIP4K2B, NEK11, MAP3K6, MUSK, BMPR1A, FGR, YES1, PIK3CD, EIF2AK1, ITK, TIE1, NEK1, JAK1, SGK3, PHKG2, MARK3, DCLK1, PLK4, TAOK2, IRAK3, MARK1, MYO3A, SLK, AAK1, IKBKB, MAP2K3, ACVR1, NUAK2, CDK11B, TNK2, NEK2, CSNK2A1, CDK2, TAOK3, PRKD2, CSNK1A1, AURKC, SRC, STK4, ACVR1B, AKT2, MAP3K19, MAP2K5, WEE2, RIOK3, CDK4, TESK1, ROCK2, CDK9, ALK, TGFBR2, CDK7, PRKACA, PAK5, PIK3C2G, LTK, MAPK7, LCK, IRAK4, GRK7, CSK, EPHB2, EIF2AK4, PRKCH, STK32B, PIP4K2C, PTK2B, GRK1, EPHB1, MAP4K3, PTK2, COQ8B, PLK2, MYO3B, CSF1R, MAPK4, PRKD1, PKN1, PRKG2, ACVRL1, CDK19, EPHA8, LIMK2, ACVR2B, CLK3, DYRK1B, CLK4, CDK16, MAK, DDR2, TNNI3K, MAPKAPK2, ERBB2, NEK4, MKNK2, TXK, CAMK2G, DAPK3, MERTK, STK24, NEK6, MAP2K6, MAPK15, MAPK8, TNK1, STK11, AURKA, CILK1, STK26, MAP4K1, MAP3K15, SRMS, MYLK4, FGFR2, HIPK1, MAP3K5, DYRK1A, LRRK2, TTK, MAP3K7, HCK, FLT3, CDC42BPA, DDR1, BMX, MAP3K1, LATS1, STK16, PI4KB, TBK1, EPHA3, MAPK13, EPHB3, CDK13, NTRK3, CLK1, EIF2AK2, MATK, IKBKE, OXSR1, CSNK1G2, PDPK1, PRKCD, STK17B, CDK18, STK36, ACVR2A, FES, MAP3K11, DCLK3, MAP3K20, AKT3, PRKD3, MAP3K12, NLK, CHUK, MAP3K10, CSNK1E, NTRK2, DMPK, TYRO3, PIM2, MARK4, INSRR, RPS6KB1, RIOK2, CDKL1, TYK2, CDC42BPG, MAP3K4, PAK2, VRK2, RPS6KA6, MAPKAPK5, SRPK1, MAP2K2, CDKL3, MAPK10, MAP3K2, MINK1, NTRK1, MYLK, CDK11A, CSNK1D, TNIK, EPHA7, ERBB4, CAMK2D, CSNK1G3, PKMYT1, CAMKK1, WEE1, DCLK2, PRKAA2, EPHA1, MAP3K3, PRKG1, PIK3C2B, JAK3, ABL2, TGFBR1, DAPK2, RET, ANKK1, PRKACB
